Paper: PMC10843628
Gene lists read by software from the paper's tables and supplementary files (Rummagene). Names were converted to human gene symbols, whatever the organism studied; row order is not kept.

Column: NIHMS1960113-supplement-1.docx-1-Unnamed_1
Genes (9): ABCB1, ABCC1, ABCC2, ABCC4, ABCG2, AOX1, MTHFR, SLC19A1, SLCO1B1
